Gene lists read by software from the paper's tables and supplementary files (Rummagene). Names were converted to human gene symbols, whatever the organism studied; row order is not kept.

Genes (7): GAPDH IL6 TRPM8 IL17A TRPV1 TRPA1 NGF
Column: jnm-25-442.nxml--Gene
Caption: Glyc-eraldehyde-3-phosphate dehydrogenase (GAPDH) was used as a reference. The primer sequences were shown in **Table 1**  Sequences for the Designed Primers Used in Quantitative Polymerase Chain Reaction ExperimentsTRPA1TRPM8GAPDHTRPA128TRPV129TNF-αIL-1βIL-17IL-6iNOSNGF

Paper: PMC6657933
